Paper: PMC3681798
Gene lists read by software from the paper's tables and supplementary files (Rummagene). Names were converted to human gene symbols, whatever the organism studied; row order is not kept.

Column: pone.0065498.s002.xlsx-Feuil1-Unnamed_1; pone.0065498.s002.xlsx-Feuil1-Unnamed_4
Caption: not-modified. *Complete consensus list of down-regulated genes in the preeclamptic placenta is provided as **Table S2**  Complete list of consistently down-regulated genes in the preeclamptic placenta. The lists of down-regulated genes for each of the six preeclamptic placenta microarrays analyzed in this study were confronted using the GENOMATIX list comparison tool (Genomatix Software GmbH, Munich, Germany). This allowed to identify those genes which were consistently down-regulated. Those showing similar modification in at least 4 studies were considered relevant and included in a final list of consistently down-regulated genes.(XLSX)  Click here for additional data file
Genes (31): ABAT, ABCG2, ADCY7, ADGRL3, APLN, BHLHE41, CLDN1, ENPP1, F13A1, GCLM, GOT1, H2AC6, HSD17B1, KLHL3, MFF, MORC4, MRS2, NR2F1, NRCAM, OLFML3, P3H2, RFLNB, SELENOP, SLC20A1, SLC23A2, SOD1, TFDP2, TLCD5, TMEM168, TSPAN12, ZFAND5

Column: pone.0065498.s001.xlsx-Feuil1-Unnamed_1
Caption: **Tables S1**  Complete list of consistently up-regulated genes in the preeclamptic placenta. The lists of up-regulated genes for each of the six preeclamptic placenta microarrays analyzed in this study were confronted using the GENOMATIX list comparison tool (Genomatix Software GmbH, Munich, Germany). This allowed to identify those genes which were consistently up-regulated. Those showing similar modification in at least 4 studies were considered relevant and included in a final list of consistently up-regulated genes.(XLSX)  Click here for additional data file
Genes (67): APLP2, ARID3A, BAD, BCL6, BHLHE40, CCSAP, CEBPA, CYP26A1, DDR1, EBI3, ENG, ERO1A, ERRFI1, EZR, FKBP2, FLT1, FSTL3, GAPDH, GBA1, GDPD3, GPT2, GPX3, GREM2, HEXB, HILPDA, HK2, HTRA1, HTRA4, IGSF8, INHA, INHBA, INSIG1, KIF2A, KIT, KRT19, LEP, LHB, LIMD1, LRRC1, LYN, MIF, NDRG1, NECTIN4, NEK11, NRIP1, PAPPA2, PLAAT3, PROCR, QPCT, RASEF, RDH13, SASH1, SCARB1, SH3BP5, SH3PXD2A, SIGLEC6, SLC26A6, SLC6A8, SLCO2A1, SPAG4, SPTLC3, SYDE1, TMEM141, TMEM45A, TPBG, TREM1, VDR

Column: pone.0065498.s001.xlsx-Feuil1-Unnamed_4
Genes (65): APLP2, ARID3A, BAD, BCL6, BHLHE40, CCSAP, CEBPA, CYP26A1, EBI3, ENG, ERO1A, ERRFI1, EZR, FKBP2, FLT1, FSTL3, GAPDH, GBA1, GDPD3, GPT2, GPX3, GREM2, HEXB, HILPDA, HK2, HTRA1, HTRA4, IGSF8, INHA, INHBA, INSIG1, KIF2A, KIT, KRT19, LEP, LHB, LIMD1, LRRC1, LYN, MIF, NDRG1, NECTIN4, NEK11, NRIP1, PAPPA2, PLAAT3, PROCR, QPCT, RASEF, SASH1, SCARB1, SH3BP5, SH3PXD2A, SIGLEC6, SLC26A6, SLC6A8, SLCO2A1, SPAG4, SPTLC3, SYDE1, TMEM141, TMEM45A, TPBG, TREM1, VDR
